Paper: PMC4036453
Source: Rummagene, which extracts columns of genes from supplementary tables. Genes are given as human symbols even where the study used another organism, and not in the table's order.

Column: v1.xml--Unnamed_0
Genes (5): MMP12, MMP2, MMP7, MMP8, MMP9
